Source: Rummagene, which extracts columns of genes from supplementary tables. Genes are given as human symbols even where the study used another organism, and not in the table's order.

Genes (8): HAVCR2, TOX, LAYN, IFNG, PDCD1, LAG3, CXCL13, CTLA4
Column: 12964_2025_2444_MOESM1_ESM.xlsx-SupplementaryTable2-Unnamed_8

Genes (7): LEF1, CD28, SELL, S1PR1, TCF7, CCR7, CD27
Column: 12964_2025_2444_MOESM1_ESM.xlsx-SupplementaryTable2-Unnamed_9

Genes (5): IL7R, PRF1, GZMA, CCL5, GPR183
Column: 12964_2025_2444_MOESM1_ESM.xlsx-SupplementaryTable2-Unnamed_10

Genes (5): XCL1, CD6, XCL2, MYADM, CAPG
Column: 12964_2025_2444_MOESM1_ESM.xlsx-SupplementaryTable2-Unnamed_12

Paper: PMC12581358
